Paper: PMC3357000
Source: Rummagene, which extracts columns of genes from supplementary tables. Genes are given as human symbols even where the study used another organism, and not in the table's order.

Column: v1.xml-Table_1-Gene_Symbol
Genes (21): UBA1, SFPQ, DCTN1, IDH3B, PSAT1, CTSD, PAFAH1B3, CNDP2, ATP1A1, FASN, TKT, PPIB, PDIA3, IDH3A, GPI, ARHGDIA, MAPK1, TPI1, ANXA1, CALR, CFL1

Column: v1.xml-Table_2-Gene_Symbol
Genes (18): CKB, UCHL1, DPYSL2, PGAM1, GNB2, SPTBN1, STXBP1, GFAP, SH3GL2, SCRN1, SYN1, TUBB4B, PLEC, CBR1, PPIA, PRDX5, GNAO1, IDH2
